Paper: PMC4464949
Source: Rummagene, which extracts columns of genes from supplementary tables. Genes are given as human symbols even where the study used another organism, and not in the table's order.

Column: NIHMS664590-supplement-5.xlsx-Sheet1-Unnamed_0; NIHMS664590-supplement-6.xlsx-Sheet1-Unnamed_0
Genes (59): TNPO3 TRIP6 DENND11 EXOC4 CASP2 BUD31 FIS1 CDK5 ATP6V1F ATP6V0E2 CALU AKR1B1 CLDN15 POLR2J3 HIPK2 PSMC2 UBE3C PLOD3 IMPDH1 RHEB PUS7 MCM7 NUB1 LRWD1 ARPC1A ZNHIT1 ARF5 DNAJB6 PTCD1 SSBP1 CPSF4 AGK MTPN GSTK1 POP7 ATP5MF SYPL1 GALNT11 BRI3 ORC5 SLC12A9 EZH2 TRIM56 ADCK2 NDUFB2 PODXL AP1S1 CUL1 NAMPT MKRN1 REPIN1 ARMC10 PMPCB COL26A1 CCDC136 MKLN1 MRPS33 ZNF277 SLC25A13

Column: NIHMS664590-supplement-4.xlsx-2013_09_23_eirinip_MDS_206_13_d-Unnamed_0
Genes (125): EZH2 CLDN15 TNPO3 ZNF277 DENND2A AGK NUB1 RHEB GAL3ST4 HIPK2 RBM33 LRWD1 UBN2 TRRAP IFRD1 POP7 SND1 SLC37A3 CHCHD3 NDUFB2 PEG10 CAPZA2 NCAPG2 EXOC4 MKLN1 AASS UBE3C GSTK1 ATP6V0E2 SGCE PODXL EPHA1 BAIAP2L1 ARPC1A SDHAF3 FIS1 ABCF2 PAXIP1 TRIM24 ATP6V1F PARP12 CUL1 MCM7 ZNF398 TRIM56 PSMC2 DNAJB6 ASNS MEPCE ZC3HC1 COL1A2 LRRC61 ORC5 INSIG1 AP1S1 CALU PTPRZ1 DLD TMUB1 VGF PTCD1 LAMB1 PRKRIP1 NPTX2 AGAP3 CAV1 GCC1 GALNT11 SSBP1 DENND11 ZNHIT1 ARMC10 SMO CASP2 WDR86 PLOD3 FASTK GPR37 ZC3HAV1 ADCK2 UBE2H NAMPT MKRN1 EPHB4 BRI3 WASL PMPCB GNB2 SLC25A13 POLR2J2 SYPL1 ESYT2 ATP5MF LRCH4 CBLL1 NUP205 FLNC CDK5 CCDC136 REPIN1 LSM8 CAV2 SERPINE1 MRPS33 TSPAN33 AHCYL2 ST7 CPSF4 ARF5 AKR1B1 TRIP6 GPC2 COL26A1 TRIM4 ZNF212 CEP41 RARRES2 PUS7 SLC12A9 PON2 BUD31 POLR2J3 MTPN PCOLCE IMPDH1

Column: NIHMS664590-supplement-3.xlsx-2_BMMCs-Gene
Genes (30): ZFAND3 CSMD1 ANKRD30A RAPGEF1 RHOG MTR RUFY2 SRSF2 NOS1 ALX4 R3HDM2 PPM1D LRWD1 DHX57 MYO7B TSSK1B LAMA5 EDIL3 UBR4 COL11A1 CC2D1B CD1C NCAM1 HEXD SLC6A1 PHF6 NOMO1 SIRPB1 DTX2 FYCO1

Column: NIHMS664590-supplement-3.xlsx-MDS-2_13-Gene
Genes (57): TSSK1B COG5 LPA NOS1 MTR DHX57 UBR4 GALNTL5 AGER COL11A1 R3HDM2 HK2 TRIM42 EDIL3 MYO7B SIRPB1 MN1 CSMD1 LRWD1 RUFY2 POU5F1B HNRNPDL FYCO1 LAMA5 PDLIM5 UBR3 UNC80 PHF6 CD1C MCM10 RAPGEF1 RHOG PIAS1 PARD6A PPM1D SLC6A1 TCF7L1 TET3 CRLF1 DEPDC5 COL4A4 CC2D1B DTX2 SRSF2 ZFAND3 RAD50 DAXX HLF ANKRD30A NOMO1 NCAM1 SLC35A1 CNTD1 ALX4 HEXD PPL MYC

Column: NIHMS664590-supplement-3.xlsx-N-2_12-Gene
Genes (32): SPATA3 USP9X HNRNPH2 KLF4 ATP9B ABCA1 TEX11 POU5F1B FER1L5 KDM6A MAP1B NRXN1 ADNP HNRNPF LRP8 MYO18B GSTZ1 G3BP1 TRAF7 ZNF646 CDYL H2AC25 GRTP1 ALCAM RBM10 SLC39A11 ZNF519 MUC21 SNRNP27 BTAF1 MARK3 MGAM
